Paper: PMC6311900
Gene lists read by software from the paper's tables and supplementary files (Rummagene). Names were converted to human gene symbols, whatever the organism studied; row order is not kept.

Column: 12881_2018_Article_721.nxml--Nearby_Genes
Caption: In summary, our pleiotropy analysis showed that rs11343, rs17649553 and rs9**2**  Characteristics of 39 genetic variants in PD and AD GWAS datasetsBetabSIPA1L2FAM171A1OGFOD2GCH1CHMP2BFAM200B, CD38BAG3SYT4NCKIPSD, CDC71MCCC1SH3GL2ZNF646, KAT8STK39TMEM229BKLHL7, NUPL2, GPNMBSORBS3, PDLIM2, C8orf58, BIN3VPS13CELOVL7CTSBMIR4697IL1R2TMEM175,DGKQSCN3ASNCAGBADLG2SATB1ITPKBTOX3MICU3LSM7TMEM163,CCNT2FAM47ELRRK2ANK2, CAMK2DGALCDDRGK1NUCKS1, SLC41A1ZNF184
Genes (29): SNCA, MICU3, LRRK2, FAM171A1, TMEM229B, IL1R2, VPS13C, LSM7, GBA1, GCH1, BAG3, TOX3, STK39, CTSB, OGFOD2, SCN3A, SIPA1L2, DLG2, ZNF184, SATB1, ITPKB, SH3GL2, DDRGK1, SYT4, CHMP2B, FAM47E, MCCC1, GALC, ELOVL7
